Paper: PMC13739501
Gene lists read by software from the paper's tables and supplementary files (Rummagene). Names were converted to human gene symbols, whatever the organism studied; row order is not kept.

Column: SupplementaryFile1.docx-3-Feature
Genes (13): APOA5, APOB, APOC2, CD274, ECI2, LCAT, LEPR, LONP2, PLIN2, PREX2, SLC25A29, SLC25A30, THEM6

Column: SupplementaryFile1.docx-4-Gene
Genes (14): APOA5, APOB, APOC2, CD274, ECI2, LCAT, LEPR, LONP2, PLIN2, PREX2, SLC25A29, SLC25A30, SLC25A47, THEM6

Column: SupplementaryFile1.docx-6-Gene
Genes (24): ACADL, ACADM, ACOX1, APOA5, APOB, APOC2, CD274, CPT1A, CPT2, CXCL13, ECI2, G6PC1, HADHA, LCAT, LEPR, LONP2, PCK1, PLIN2, PREX2, SIRT3, SLC25A29, SLC25A30, SLC25A47, THEM6
